Gene lists read by software from the paper's tables and supplementary files (Rummagene). Names were converted to human gene symbols, whatever the organism studied; row order is not kept.

Genes (33): CRCP, DDX21, GPN1, GPN3, H1-5, H3C11, LIMCH1, MAF1, NONO, POLR1D, POLR1E, POLR2E, POLR2F, POLR2H, POLR2K, POLR2L, POLR3A, POLR3B, POLR3C, POLR3D, POLR3E, POLR3F, POLR3G, POLR3H, RPL10, RPL10A, RPL13, RPL27, RPL3, RPL32, RPL36, RSL1D1, TUBA4A
Column: ncomms8623-s1.pdf-17-Protein_Symbol
Caption: Supplementary InformationSupplementary Figures 1-2 and Supplementary Tables 1-7

Genes (39): BAG2, CAD, DHX9, HNRNPF, HNRNPL, KPNA2, NOLC1, PLEC, POLR1A, POLR1B, POLR1C, POLR1G, POLR1H, POLR2B, PRPF8, RPL13A, RPL14, RPL15, RPL18, RPL18A, RPL21, RPL23A, RPL26, RPL28, RPL34, RPL35A, RPL4, RPL6, RPL7, RPL7A, RPL8, RPLP0, RPS6, RPS9, RUVBL1, SUPT16H, TCOF1, UBR5, XRCC5
Column: ncomms8623-s1.pdf-18-Protein_Symbol
Caption: Supplementary InformationSupplementary Figures 1-2 and Supplementary Tables 1-7

Genes (35): CRCP, GPN1, MAF1, POLR1A, POLR1G, POLR2B, POLR2E, POLR2F, POLR2H, POLR2L, POLR3A, POLR3B, POLR3C, POLR3D, POLR3E, POLR3F, POLR3G, POLR3H, RPL10, RPL13, RPL13A, RPL14, RPL27, RPL3, RPL35A, RPL4, RPL6, RPL7A, RPL8, RPLP0, RPS6, RPS9, RUVBL1, TCOF1, URI1
Column: ncomms8623-s1.pdf-19-Protein_Symbol
Caption: Supplementary InformationSupplementary Figures 1-2 and Supplementary Tables 1-7

Genes (23): CAD, DDX21, DNAAF10, KPNA2, NOLC1, POLR1B, POLR1C, POLR1D, POLR1E, POLR1H, POLR2K, ROCK2, RPL10A, RPL18, RPL18A, RPL23A, RPL26, RPL28, RPL34, RPL7, TUBA4A, UBR5, XRCC5
Column: ncomms8623-s1.pdf-20-Protein_Symbol
Caption: Supplementary InformationSupplementary Figures 1-2 and Supplementary Tables 1-7

Genes (30): GPN1, POLR1A, POLR1D, POLR1E, POLR1G, POLR1H, POLR2E, POLR2F, POLR2K, POLR2L, POLR3B, POLR3C, POLR3D, POLR3F, POLR3H, ROCK2, RPL13, RPL13A, RPL18A, RPL27, RPL28, RPL34, RPL35A, RPL4, RPL7, RPL8, RPS9, S100A11, TCOF1, TUBA4A
Column: ncomms8623-s1.pdf-21-Unnamed_0
Caption: Supplementary InformationSupplementary Figures 1-2 and Supplementary Tables 1-7

Genes (28): ACIN1, CRCP, DDX21, DHX9, EPPK1, NOLC1, NONO, PES1, POLR1B, POLR1F, POLR2B, POLR2H, POLR3A, POLR3K, PRKDC, PRPF8, RPL14, RPL15, RPL18, RPL3, RPL7A, RPL7L1, RPLP0, RPS6, RPS7, RSL1D1, UBR5, XRCC5
Column: ncomms8623-s1.pdf-23-Protein_Symbol
Caption: Supplementary InformationSupplementary Figures 1-2 and Supplementary Tables 1-7

Genes (7): H1-2, H1-4, KPNA2, LRRIQ3, MAF1, POLR1C, POLR3G
Column: ncomms8623-s1.pdf-30-Protein_Symbol
Caption: Supplementary InformationSupplementary Figures 1-2 and Supplementary Tables 1-7

Genes (6): POLR3B, POLR3C, POLR3D, POLR3E, POLR3F, POLR3G
Column: ncomms8623.pdf-2-POLR3A

Genes (6): POLR1D, POLR2E, POLR2F, POLR2H, POLR2K, POLR2L
Column: ncomms8623.pdf-4-Unnamed_1

Paper: PMC4506509
